Paper: PMC12476631
Source: Rummagene, which extracts columns of genes from supplementary tables. Genes are given as human symbols even where the study used another organism, and not in the table's order.

Column: 13059_2025_3790_MOESM6_ESM.xlsx-Sheet1-Unnamed_1
Genes (179): MSX1 DEK ESPN THSD7A OGT TNNT3 OGFRL1 PABPC1 COL2A1 CCDC14 CCDC88A HIF3A CCDC102B MICAL1 CPAMD8 RAI14 DMXL2 AGRN FGFR3 EGR1 APBB2 NR4A1 RESF1 MUC16 MUC1 CENPF IQGAP3 TTN PTPRF KMT2D CCN1 ACTB NAV2 ZNF875 ZFHX4 COL6A3 SELENBP1 COL5A1 NONO COL1A1 CSF3R TRO COL27A1 EEF1A1 ADCY4 PDLIM7 PDGFRB BOC MYRF HGF MTMR11 ATF3 CP PTPRS FAT1 ZFP36 COL15A1 ZNF91 FASN PIP5K1A CCAR1 IGFBP5 TCIM IGF2BP2 PCK1 PLXDC1 NRXN3 KIF1A MAGED1 IGF1R MLXIPL SCUBE3 KHDC4 PRKDC ESR1 WWC1 COL12A1 RIMKLB ACTG1 LRP8 PLEC HNRNPH1 FOS TENM1 ZBTB20 YWHAQ ATP9A PKHD1 AHNAK ATN1 NUCKS1 PLXNB1 COL1A2 TMSB4X HSP90AB1 ADGRF5 ADAM33 COL9A2 TANC1 TFCP2L1 IGSF10 FLNA SLIT2 VMP1 DST POSTN ZNF676 ZNF100 NKTR SHANK1 SLC12A7 SOD2 DMD SYNE2 ADAMTS14 DGKH MECOM LPP LRP1 MXRA5 ASPM ZNF431 SRRM2 NFKBIZ CARMIL1 MARCKS FN1 RNF213 FAT3 TNC MKI67 GOLGA8B PNISR ZBTB46 VCAN NRCAM SULF1 TNS2 ADAMTS1 BICD1 FSIP2 STEAP4 HSPG2 PRAME ZNF208 ZNF43 ARHGAP29 ATP2B4 ADAM12 ZNF714 PTOV1 PEAR1 PRKD3 CENPE CPLX2 LAMC3 F3 TMEM101 PXDN ATXN2L ZNF738 COL6A1 GJC1 WDR62 CPLANE1 COL16A1 COL11A2 LAMA5 PAX8 CHD7 LRRC41 COL6A2 FAM78B SGK1 NCOA7 RGS5 CBX5 GPI NDUFAF7

Column: 13059_2025_3790_MOESM6_ESM.xlsx-Sheet1-Unnamed_7
Genes (170): MFGE8 CENPE PLEC MS4A7 ANKRD36C THBS1 MKI67 ZNF281 PCDH7 MALT1 MAP1B ODC1 KRT7 MUC16 JMJD1C MARCKS CCL28 ALPK2 TUBB ARIH1 NPAS2 MDGA1 COL1A1 GNAS EGFL7 ADAM17 DOCK11 ASPM FIGN TRIB2 SOX4 NFIB EEF1G ACTG1 SPARCL1 CCNL1 FSCN1 VMP1 SRRM2 FN1 KDM2B RNF213 WDFY4 FZD4 TCIRG1 IGF2BP1 CDC42EP3 CCN1 YWHAG GLUL DSP PLXND1 TFCP2L1 LAMC1 FAT1 TXNIP FLNA MCL1 FCRL1 CIITA CENPF STAB1 MYC NR4A1 INPP5D CREBRF RSPO4 DCBLD2 HSP90AB1 YWHAQ PABPC1 TUBA1B FBXO22 SPOCK2 DUSP1 COL6A1 COL16A1 ATP2A3 CCDC88A TMSB4X DLX6 ZNF469 TNFAIP2 NUFIP2 CFL1 VCAN HNRNPH1 NLRC5 IFI44L LRP1 ZFP36L1 MEX3A CYP24A1 LRP4 ZFC3H1 SAA2 TCF4 ARRDC3 COL6A2 ACTB TMC8 ZFP36 HSPG2 ECEL1 ARL4C PARP15 CTSB KMT2A KIF1A SOD2 DUSP6 FCRL3 CCN4 ZFP36L2 POU2F2 HAPLN3 DLX5 PTMA ATXN1L IGFBP5 WDR26 CHD2 EEF2 COL11A1 VIM SIGLEC1 RGS1 CD74 TTN BANK1 SLC38A1 WSB1 SLC1A3 FOS MUC4 EGR1 NIPBL RC3H1 POSTN RASSF4 PARP14 ITGB6 ZNF503 PTPRC COL5A1 ZFHX4 HLA-C SLIT2 SAT1 SOX11 EEF1A1 ITPR2 LGI1 FAM20A KLHL24 CSF1R JAG1 NUCKS1 CLDN1 MUC5B MS4A1 FYB1 ADAM12 BTG2 ID2 C19orf12 XAF1 AHNAK2 HLA-B CFLAR

Column: 13059_2025_3790_MOESM7_ESM.xlsx-Table_S3_Somatic_marker_genes-Unnamed_3
Genes (365): SPAG17 CFAP46 SAT1 EZH2 SIGLEC10 ACE ATAD2 HTRA4 LRCH2 MUC5B VMP1 JDP2 TNFAIP2 CACNA1C TFPI TBX1 MSR1 PLEC HLA-B MCAM COL6A3 ZFP36L2 RANBP2 TFRC EGFL7 NR1H3 THBS1 DNAH12 LAMB3 COL6A1 TCF4 PIEZO2 FTL MUC4 NAV2 SGIP1 CNOT6L LPP ZFP36 PPFIBP1 IKZF3 ADGRF5 INSR TCIRG1 CST3 VWA3A KIF1B COL4A1 NSD2 CD74 LAMA3 IRF8 WDFY4 TTN ITGAE IL7R HSPB1 PTPRE PODXL CFAP47 C3 FLT4 FANCI PRC1 NFKBIA UACA LGR5 RIMKLB AHNAK PAX5 CD37 MUC6 TMEM101 BICDL1 ADAM33 MYH11 ACTA2 AFAP1L1 MAPK15 KIF18B PRKCH SOD2 SLC4A2 COL7A1 DNAH7 FN1 RELN TEKT1 SRRM2 MS4A7 RHOJ OGT CDHR4 COL1A1 MUC16 COL5A1 CCN2 SLC24A4 SPRY4 PPP1R12B PTPRC SCO2 ETS1 DAB2 ADAM8 LILRB2 CIITA COL3A1 ZNF331 CD19 PARP14 DGKA CREB3L2 VWF MZB1 CAVIN2 MUC1 PROX1 CD93 EMB CD163 PSAP SHC1 STC1 PLXND1 ATP2A3 CRISPLD2 CFAP157 SLC37A2 JUND KRT5 ADAMTS9 LRP1 FLNA NBEAL2 SHTN1 DNAI1 BIRC3 SEMA3B ERICH3 ADCY4 BCL2L11 MACF1 CD8A ABCA1 FLT1 A2M POU2AF1 CCDC80 ITGB8 POU2F2 COL18A1 HSPA5 RESF1 PKP4 OLR1 ZFP36L1 ADH1B DES MADD CD6 CPEB4 FAM20A NCAPG2 ROBO4 IGFBP3 GOLGA4 CALD1 STRIP2 ANAPC4 ATAD5 SPARCL1 ESM1 CBFA2T3 HSPG2 TP53INP1 ID1 GDA SLCO2B1 MKI67 HEYL NFATC1 KLRD1 CCDC102B COL12A1 FYB1 RNF213 STRA6 TGFBI SIGLEC1 JUN CENPE SYNPO2 ACP5 COL6A2 RGCC CLEC2D NUSAP1 TNXB MPEG1 NPDC1 PDGFRA CTSB TROAP NOTCH3 MYO9B MRC1 ITK CTSK DMXL2 CEBPD TPM1 PLXNB1 COL27A1 LENG8 XAF1 TTYH3 FOS AFF3 FOSB PARP15 RASSF4 SHANK3 MMP9 FCRL1 ADAM28 ESPN TBX2 ANPEP SPTBN1 CKB NR4A1 MYLK DFFA CDHR3 ARHGEF17 DOCK5 MAF VCAN THBS2 BTG2 CYP24A1 PIK3CD DUSP1 FAT1 AEBP1 RGS1 FCRL5 CHKA CSRP1 SLC20A1 SEMA3A FMNL2 RUFY4 PTPRB SAMD9L LIFR ITPR2 GRPEL2 PGGHG KRT7 PDK1 CD22 ADAMTS1 SGK1 GPRC5A CSPG4 PLXNA2 GPRIN3 TMC8 CCN1 ANK2 PAX8 CNN1 MS4A8 FCGR2A LAMP3 TNFAIP3 ASPM STAT1 VAC14 DMD HOXD9 H3-3B COL5A3 EGR1 LAMA5 ATP1B3 DST RGS5 ITGA7 MYH9 SULF1 HSP90AA1 XBP1 FCRL3 NOTCH4 TSC22D3 DNAH9 SLC11A1 TENT5C FOSL2 ENTPD1 UGT2B7 ETV5 DUSP2 CLEC7A MS4A1 GJC1 LILRB4 APOE HJURP KNL1 PIM2 SLCO2A1 MYO7A KCNE3 ITGB3 SLC25A29 SVEP1 FCHSD2 CSF1R TNS1 DLEC1 CCSER1 SMC4 E2F8 ADAM19 HLA-C CENPF PDGFRB DNM1 SLC9B2 CFAP43 FCGBP ELF3 CCL21 ABCA10 TIE1 HYDIN AKNA ITGAX BANK1 CD96 CSF2RA CD2 TOP2A AHNAK2 DNAH11 MEGF6 MS4A6A MSX1 GLUL RRM2 LAMC2 JAK3 LTBP4 PLXDC1 SYNE2 STAB1 CCDC146 ARHGEF1 EYA2 COL1A2 MMRN1
